Paper: PMC10916866 (part 1 of 2)
Source: Rummagene, which extracts columns of genes from supplementary tables. Genes are given as human symbols even where the study used another organism, and not in the table's order.

Column: mbc-35-ar31-s003.xls-S2_BioID_Proteins-Unnamed_2
Genes (2115): AAK1, AARS1, AASDHPPT, ABCB6, ABCC1, ABCC5, ABCD3, ABCE1, ABCF1, ABCF2, ABCF3, ABI1, ABI2, ABL2, ACACA, ACACB, ACADVL, ACAP2, ACAT1, ACBD3, ACIN1, ACLY, ACOD1, ACOT7, ACOT9, ACP1, ACSL3, ACSL4, ACTB, ACTG1, ACTN1, ACTN4, ACTR1A, ACTR2, ACTR3, ACVR1, ACVR2A, ADAM17, ADAM22, ADAM9, ADAR, ADCY3, ADCY9, ADD1, ADD3, ADGRB1, ADGRG1, ADGRG6, ADIPOR1, ADNP, ADRM1, ADSL, AFAP1L1, AFAP1L2, AFDN, AFG3L2, AFTPH, AGAP1, AGAP3, AGFG1, AGK, AHCTF1, AHCY, AHNAK, AHNAK2, AHR, AHSA1, AIDA, AIMP1, AIMP2, AK1, AKAP1, AKAP10, AKAP12, AKR1A1, AKT3, ALB, ALCAM, ALDH18A1, ALDH1A3, ALDH1B1, ALDH3A2, ALDOA, ALG13, ALG5, ALMS1, ALOX12B, ALYREF, AMOTL1, AMPD2, ANK2, ANK3, ANKFY1, ANKHD1, ANKRD17, ANKRD26, ANKRD28, ANKRD36C, ANKRD50, ANKS1A, ANLN, ANO6, ANO8, ANTXR1, ANTXR2, ANXA1, ANXA5, ANXA6, AP1B1, AP1M1, AP2A1, AP2B1, AP3B1, AP3D1, AP3S1, APBB1, APBB2, APEX1, APOBEC3C, APPL1, APPL2, APRT, ARCN1, ARF4, ARF5, ARF6, ARFGAP1, ARFGAP2, ARFGAP3, ARFGEF1, ARFGEF2, ARFIP1, ARG1, ARGLU1, ARHGAP1, ARHGAP12, ARHGAP18, ARHGAP21, ARHGAP31, ARHGAP32, ARHGAP35, ARHGAP42, ARHGAP45, ARHGAP5, ARHGDIA, ARHGEF1, ARHGEF10, ARHGEF11, ARHGEF12, ARHGEF2, ARHGEF40, ARL13B, ARL3, ARL6IP4, ARPC2, ARPC3, ARRDC3, ASAP1, ASCC3, ASPSCR1, ATE1, ATG2B, ATG3, ATG4C, ATIC, ATL3, ATN1, ATOX1, ATP10B, ATP10D, ATP11A, ATP13A3, ATP1A1, ATP1B1, ATP1B3, ATP2A2, ATP2B1, ATP2B3, ATP2B4, ATP5F1A, ATP5F1B, ATP5F1C, ATP5PD, ATP5PO, ATP6V1A, ATP6V1B2, ATP6V1C1, ATP6V1H, ATP7A, ATP8B2, ATRX, ATXN2, ATXN2L, AUP1, AVL9, AZGP1, B2M, BAG3, BAIAP2, BAIAP2L1, BAMBI, BAZ1B, BAZ2A, BCL2L2, BCLAF1, BICD2, BIN1, BIRC6, BLMH, BLTP1, BLTP3B, BLVRA, BMPR1A, BMPR2, BPNT1, BRAP, BRCC3, BRD4, BRI3, BROX, BRWD1, BSG, BTN3A2, BUB3, BZW2, C1QBP, C1orf167, C1orf198, C1orf21, C2CD2L, C2CD5, CABLES1, CACHD1, CACYBP, CAD, CADM1, CADM4, CALD1, CALML5, CALR, CALU, CAMSAP1, CAMSAP2, CAND1, CANT1, CANX, CAP1, CAPN1, CAPRIN1, CAPZA1, CAPZA2, CAPZB, CARMIL1, CASD1, CASK, CASKIN2, CASP14, CAST, CAT, CAV1, CAVIN1, CAVIN3, CBARP, CBL, CBX3, CC2D1B, CCAR2, CCDC124, CCDC22, CCDC28A, CCDC43, CCDC47, CCDC50, CCDC85C, CCDC88A, CCM2, CCSER2, CCT2, CCT3, CCT4, CCT5, CCT6A, CCT7, CCT8, CD22, CD276, CD2AP, CD44, CD99, CDC27, CDC37, CDC42BPA, CDC42BPB, CDC42EP1, CDC42EP2, CDC42EP3, CDC42EP4, CDC50A, CDCA3, CDH2, CDK14, CDK16, CDK17, CDK5, CDKAL1, CDKL5, CDSN, CDV3, CEMIP2, CEP170, CEP192, CEP43, CEP55, CEP85, CFL1, CHAMP1, CHCHD3, CHD4, CHD8, CHML, CHMP2B, CHMP4B, CHMP5, CHMP6, CHMP7, CHORDC1, CHRM3, CIAPIN1, CIP2A, CISD2, CIT, CKAP4, CKAP5, CKB, CLASP1, CLCC1, CLCN7, CLIC1, CLIC4, CLINT1, CLMN, CLNS1A, CLTC, CNDP2, CNIH4, CNN2, CNN3, CNNM3, CNNM4, CNOT1, CNOT11, CNOT12, CNP, COBL, COBLL1, COG1, COIL, COMMD8, COMT, COPA, COPB1, COPB2, COPG1, COPG2, COPZ1, CORO1B, CORO1C, COTL1, COX17, COXFA4, CPD, CPM, CPNE3, CPNE8, CPSF3, CPSF6, CPT1A, CRACD, CRACR2A, CRIP2, CRK, CRKL, CRYBG3, CSDE1, CSE1L, CSK, CSNK1A1, CSNK1G2, CSNK1G3, CSPG4, CSRP1, CSRP2, CSTA, CSTB, CSTPP1, CTDSP1, CTDSP2, CTNNA1, CTNNA2, CTNNB1, CTNND1, CTPS1, CTSA, CTSB, CTSD, CTTN, CTTNBP2NL, CUL4B, CWC15, CXADR, CYB5A, CYB5B, CYCS, CYFIP1, CYFIP2, CZIB, DAAM1, DAAM2, DAB2, DAB2IP, DAG1, DAPK1, DARS1, DARS2, DBN1, DBNL, DCBLD1, DCBLD2, DCD, DCP1A, DCP1B, DCTN1, DCTN2, DCUN1D3, DDR1, DDR2, DDX10, DDX17, DDX20, DDX21, DDX24, DDX46, DDX5, DDX6, DENND2B, DENND4C, DENND5B, DENND6A, DEPDC1B, DERL1, DGKD, DHCR7, DHRS7, DHX15, DHX29, DHX36, DHX9, DIAPH1, DIAPH3, DICER1, DIDO1, DIP2A, DIP2B, DLC1, DLD, DLG1, DLG5, DLGAP4, DLGAP5, DMD, DMKN, DMTN, DMXL1, DNAJB1, DNAJC10, DNAJC13, DNM1L, DOCK1, DOCK10, DOCK11, DOCK7, DOCK9, DPYSL2, DPYSL3, DRC3, DRG1, DRG2, DSC1, DSC3, DSG1, DSG2, DSP, DST, DSTN, DTX2, DUSP14, DUSP18, DUT, DVL2, DVL3, DYNC1H1, DYNC1I2, DYNC1LI1, DYNC1LI2, DYNLL1, DZIP1, EBAG9, ECD, ECE1, ECHS1, ECM1, EDC4, EDF1, EEF1A2, EEF1B2, EEF1D, EEF1G, EEF2, EFHD2, EFNB1, EFNB2, EFR3A, EFR3B, EGLN1, EHBP1, EHBP1L1, EHD1, EHD3, EHD4, EIF2A, EIF2AK4, EIF2S2, EIF3A, EIF3B, EIF3D, EIF3F, EIF3G, EIF3H, EIF3J, EIF3L, EIF4A1, EIF4B, EIF4E, EIF4EBP1, EIF4ENIF1, EIF4G1, EIF4G2, EIF4G3, EIF4H, EIF5, EIF5B, EIF6, ELAVL1, ELMOD3, ELOA, ELOC, ELP1, ELP4, ELP6, EMD, EML4, ENAH, ENO1, ENSA, EPB41, EPB41L1, EPB41L2, EPB41L3, EPB41L5, EPDR1, EPHA2, EPHA3, EPHX1, EPN1, EPPK1, EPRS1, EPS15, EPS15L1, EPS8, ERBB2, ERBB3, ERBIN, ERC1, ERC2, ERCC6L, ERF, ERH, ERP44, ESD, ESF1, ESYT1, ESYT2, ETF1, ETFA, EVI2B, EWSR1, EXOC3, EXOC4, EXOSC10, EZR, F11R, F2R, FABP5, FADS1, FAM114A1, FAM114A2, FAM120A, FAM135A, FAM171B, FAM91A1, FARP1, FARP2, FARSA, FARSB, FASN, FAT1, FAU, FBL, FCHO2, FEN1, FERMT2, FERMT3, FGD4, FGD6, FH, FHL2, FHOD1, FIBP, FIP1L1, FKBP15, FKBP3, FKBP4, FKRP, FLG, FLG2, FLII, FLNA, FLNB, FLNC, FLOT1, FLRT2, FLRT3, FLVCR1, FMN1, FMNL2, FMNL3, FN1, FN3KRP, FNBP1, FNDC3A, FOLH1, FRMD4A, FRMD6, FRMD8, FRS2, FRY, FSCN1, FTSJ3, FUBP1, FUBP3, FUS, FXR1, FYN, FZD6, G3BP1, G3BP2, G6PD, GAB1, GAB2, GAD2, GAK, GANAB, GAPDH, GAPVD1, GART, GAS7, GCN1, GEMIN5, GEN1, GFPT1, GGA3, GGCT, GGH, GIGYF2, GIT1, GIT2, GJB1, GLRX3, GLS, GMPS, GNA13, GNAI2, GNAI3, GNAQ, GNAS, GNB1, GNG12, GNG2, GNL2, GNL3, GOLGA2, GOLGA3, GOLGA4, GOLGA5, GOLGB1, GOPC, GORASP2, GOSR2, GOT1, GPD2, GPHN, GPI, GPR176, GPRIN1, GPRIN3, GPSM2, GPX1, GPX4, GPX8, GRB2, GSDMA, GSDME, GSK3B, GSN, GSPT2, GSR, GSTM3, GSTP1, GTF2E2, GTF2F2, GTF3C5, GTPBP2, GULP1, H1-5, H3-7, H4C1, HACD3, HADHA, HADHB, HAL, HAUS6, HBA1, HBA2, HBS1L, HCFC1, HDAC2, HDDC2, HDLBP, HEATR5A, HEG1, HELZ, HGS, HINT1, HLA-A, HLA-C, HLA-G, HLCS, HM13, HMBS, HMGA1, HMMR, HNRNPA0, HNRNPA2B1, HNRNPA3, HNRNPC, HNRNPD, HNRNPDL, HNRNPH1, HNRNPH2, HNRNPK, HNRNPL, HNRNPM, HNRNPR, HNRNPU, HP1BP3, HRH1, HRNR, HS1BP3, HSD17B10, HSD17B11, HSD17B12, HSP90AA1, HSP90AB1, HSP90B1, HSPA4, HSPA5, HSPA6, HSPA8, HSPA9, HSPB1, HSPD1, HSPH1, HYCC1, HYOU1, IARS1, IARS2, ICAM1, IDH1, IFI16, IFIT3, IFIT5, IFNGR1, IGBP1, IGF1R, IGF2BP1, IGF2BP2, IGF2BP3, IGF2R, IGSF11, IGSF3, IL1RAP, IL36G, IL6ST, ILK, IMPDH2, INAVA, INF2, INPP4B, INPP5F, INPPL1, IPO7, IPO9, IQGAP1, IRS2, ISOC2, IST1, ISYNA1, ITCH, ITGA1, ITGA2, ITGA3, ITGA4, ITGA6, ITGAV, ITGB1, ITGB3, ITGB5, ITGB8, ITM2B, ITM2C, ITPK1, ITPRID2, ITPRIPL2, JAG1, JAK1, JAM3, JMJD1C, JPH1, JPT1, JUP, KANK2, KARS1, KCNN4, KCNQ5, KEAP1, KHDRBS1, KHSRP, KIAA0319L, KIAA1549, KIAA1549L, KIDINS220, KIF13B, KIF14, KIF16B, KIF20B, KIF23, KIF26B, KIF2A, KIF5B, KIRREL1, KLC1, KLC2, KNL1, KNTC1, KPLCE, KPNA2, KPNB1, KPRP, KRABD5, KRIT1, KRT1, KRT10, KRT13, KRT14, KRT16, KRT17, KRT19, KRT2, KRT23, KRT3, KRT31, KRT33B, KRT34, KRT36, KRT4, KRT5, KRT6A, KRT6B, KRT6C, KRT72, KRT76, KRT77, KRT78, KRT80, KRT84, KRT9, KTN1, L1CAM, LAMTOR1, LANCL1, LANCL2, LAP3, LARP1, LARS1, LASP1, LATS1, LATS2, LBR, LCA5, LDHA, LDHB, LDLR, LDLRAP1, LEMD3, LETM1, LGALS1, LGALS3, LGALS7, LGR4, LIMA1, LIMCH1, LIMD1, LIN7C, LLGL1, LMAN1, LMCD1, LMNA, LMNB1, LMO7, LMTK2, LNPEP, LOXHD1, LPCAT2, LPP, LPXN, LRBA, LRCH1, LRCH3, LRMDA, LRP12, LRP6, LRP8, LRPAP1, LRPPRC, LRRC57, LRRC59, LRRC7, LRRC8A, LRRFIP1, LRTM3, LSG1, LSM12, LSM14A, LTAP1, LTBR, LTV1, LUC7L2, LUC7L3, LUZP1, LYN, LYPLA2, LYPLAL1, LYST, LYZ, LZIC, LZTS1, LZTS2, MACF1, MACO1, MACROH2A1, MADD, MAGED1, MAGED2, MAGEL2, MAP1B, MAP1S, MAP2, MAP2K1, MAP2K2, MAP4, MAP4K3, MAP4K4, MAP4K5, MAP7D3, MAPKAP1, MAPRE1, MAPRE2, MARCKS, MARCKSL1, MARK2, MARK3, MAT2A, MATR3, MAVS, MCAM, MCCC1, MCCC2, MCM7, MDC1, MDFIC, MDH1, MDH2, MEAK7, MED20, MEF2D, MEGF9, MEPCE, METAP2, MFF, MIB1, MICAL3, MICALL1, MICALL2, MIF, MINK1, MKI67, MLANA, MLIP, MLPH, MMGT1, MMP1, MMP14, MPP1, MPRIP, MPZ, MPZL1, MRE11, MRPS11, MRPS12, MRPS5, MRTFB, MS4A10, MSN, MT2A, MTA2, MTCH1, MTCL2, MTDH, MTHFD1, MTMR1, MTMR10, MTMR12, MTMR2, MTMR6, MTOR, MTPN, MVB12A, MVP, MYCBP2, MYH10, MYH14, MYH9, MYL6, MYO18A, MYO1B, MYO1C, MYO1D, MYO1E, MYO5A, MYO6, MYO9A, MYO9B, MYOF, N4BP1, NAA10, NAA50, NACA, NACC1, NAMPT, NAP1L1, NAP1L4, NARS1, NASP, NAT10, NAV1, NAV3, NBEA, NBR1, NCAM1, NCAM2, NCAPH, NCCRP1, NCK1, NCK2, NCKAP1, NCKAP5L, NCOA6, NCOA7, NDFIP1, NDFIP2, NDRG1, NDUFA10, NDUFA9, NDUFAF2, NDUFV1, NECTIN1, NECTIN2, NECTIN3, NEDD1, NEDD4, NEDD4L, NEFL, NEK1, NEK7, NEK9, NEO1, NES, NF1, NF2, NFATC2, NFKB1, NFKBIE, NGFR, NHERF1, NHERF2, NHSL1, NHSL3, NIBAN1, NIBAN2, NLGN1, NMT1, NNT, NOB1, NONO, NOP56, NOP58, NOTCH1, NOTCH2, NOTCH3, NPDC1, NPLOC4, NPM1, NPM3, NQO1, NR3C1, NRBF2, NRP2, NSF, NSFL1C, NSUN2, NUCLEOLIN, NUDC, NUDCD2, NUDT2, NUDT5, NUFIP2, NUMA1, NUMB, NUMBL, NUP133, NUP153, NUP155, NUP205, NUP214, NUP50, NUP62, NUP88, NUP98, NXF1, OCIAD1, OCLN, OCRL, OFD1, OGA, OLA1, ORC2, OSBPL10, OSBPL11, OSBPL3, OSBPL8, OSBPL9, OSMR, OSTC, OSTF1, OTUB1, OTUD7B, OXSR1, P2RX7, P4HB, PA2G4, PABPC1, PABPC4, PACS1, PACSIN2, PACSIN3, PAG1, PAICS, PAIP1, PAK2, PAK4, PALM2AKAP2, PALS1, PAM, PANX1, PAPOLA, PAPOLG, PARD3, PARD3B, PARD6G, PARK7, PARP1, PARP4, PARVA, PATL1, PBK, PC, PCBP1, PCBP2, PCCA, PCCB, PCDH1, PCDH7, PCDHB8, PCDHGC3, PCM1, PCMT1, PCNA, PCNP, PCNX1, PCNX3, PDAP1, PDCD5, PDCD6IP, PDE4DIP, PDE8A, PDHB, PDIA3, PDIA4, PDIA6, PDLIM1, PDLIM5, PDLIM7, PDXDC1, PDZD8, PEA15, PEAK1, PEBP1, PELO, PEPD, PES1, PEX14, PFAS, PFDN2, PFKL, PFKM, PFN1, PFN2, PGAM5, PGD, PGK1, PGRMC1, PGRMC2, PHACTR4, PHB1, PHB2, PHF5A, PHGDH, PHLDA1, PHLDB1, PHLDB2, PI4KA, PICALM, PIEZO1, PIEZO2, PIH1D1, PIK3C3, PIK3R4, PIKFYVE, PIP, PIP4K2A, PIP4K2B, PIP4K2C, PIP5K1A, PIP5K1C, PIR, PITPNA, PKM, PKN2, PKP1, PKP4, PLA2G4A, PLCB1, PLCB4, PLCL1, PLD1, PLEC, PLEKHA4, PLEKHA5, PLEKHO2, PLIN3, PLOD1, PLP1, PLPBP, PLPP1, PLPP2, PLPP3, PLS3, PLSCR4, PLXNA1, PLXNB2, PLXNB3, PLXNC1, PLXND1, PML, PNN, PNP, POF1B, POLD3, POLR2M, POPDC1, PPFIA1, PPFIA2, PPFIA4, PPFIBP1, PPFIBP2, PPIA, PPIB, PPIG, PPIP5K2, PPME1, PPP1CA, PPP1CC, PPP1R12A, PPP1R16A, PPP1R18, PPP1R37, PPP2R5D, PPP4R3A, PPP6R1, PPP6R2, PPP6R3, PRDX1, PRDX2, PRDX3, PRDX4, PRDX5, PRDX6, PREB, PRICKLE2, PRKACA, PRKACB, PRKAR2A, PRKCD, PRKCI, PRKDC, PRKRA, PRMT1, PRMT7, PRPF3, PRPF8, PRPS2, PRRC2A, PRRC2B, PRRC2C, PRSS3, PRUNE1, PSD3, PSMA3, PSMB1, PSMC1, PSMC2, PSMC3, PSMC4, PSMC6, PSMD1, PSMD11, PSMD14, PSMD2, PSMD3, PSMD4, PSMD5, PSMD8, PSMD9, PSME1, PSME2, PSME3, PSPC1, PTAR1, PTBP1, PTCH1, PTGES3, PTK2, PTMA, PTPN1, PTPN11, PTPN12, PTPN13, PTPN14, PTPN23, PTPN3, PTPRA, PTPRD, PTPRF, PTPRG, PTPRJ, PTPRK, PTPRM, PTPRS, PTPRZ1, PTRH2, PTTG1IP, PUF60, PUM1, PURA, PURB, PUS7, PXN, PYGB, PYGL, PYM1, RAB11FIP1, RAB11FIP2, RAB11FIP5, RAB13, RAB14, RAB21, RAB23, RAB27A, RAB2A, RAB32, RAB33A, RAB34, RAB38, RAB3GAP1, RAB3GAP2, RAB7A, RAB9A, RABEP1, RABGAP1, RABL3, RABL6, RACGAP1, RACK1, RAD23B, RAI1, RAI14, RALA, RALB, RALBP1, RALGAPA1, RALGAPA2, RALGAPB, RALGPS2, RAN, RANBP1, RANBP2, RANBP3, RANGAP1, RAPGEF2, RAPGEF6, RAPH1, RARS1, RASA2, RASA3, RASAL2, RASSF8, RB1, RBBP6, RBM10, RBM14, RBM26, RBM27, RBM33, RBM39, RCC2, RCN1, RCN2, RDX, RELCH, RELL1, REPS1, RFTN1, RFTN2, RGPD3, RGS9, RHBDF1, RHOBTB3, RHOJ, RHPN2, RICTOR, RIPK1, RIPK2, RNF128, RNF130, RNF149, RNF214, RNH1, ROBO1, ROCK1, ROCK2, RP2, RP9, RPAP1, RPAP3, RPF2, RPL10, RPL11, RPL12, RPL13, RPL14, RPL15, RPL18, RPL18A, RPL19, RPL21, RPL22, RPL23, RPL23A, RPL24, RPL27, RPL27A, RPL28, RPL29, RPL3, RPL30, RPL31, RPL32, RPL34, RPL35, RPL35A, RPL36, RPL36AL, RPL38, RPL4, RPL5, RPL6, RPL7, RPL7A, RPL8, RPL9, RPLP1, RPLP2, RPN1, RPN2, RPS11, RPS12, RPS13, RPS14, RPS15A, RPS16, RPS17, RPS2, RPS20, RPS21, RPS23, RPS24, RPS25, RPS27, RPS27L, RPS28, RPS29, RPS3, RPS3A, RPS4X, RPS5, RPS6, RPS6KA1, RPS6KA3, RPS6KC1, RPS7, RPS8, RPS9, RPSA, RRAS2, RRBP1, RTCB, RTKN, RTN4, RUFY1, RUVBL1, S100A10, S100A11, S100A14, S100A16, S100A6, S100A7, S100A8, S100A9, SAP30BP, SART1, SART3, SASH1, SBF1, SBF2, SBSN, SCAMP1, SCAMP2, SCAMP3, SCARB1, SCARF2, SCFD1, SCRIB, SCYL1, SCYL2, SDC2, SDC3, SDCBP, SEC16A, SEC22B, SEC23IP, SEC24A, SEC24B, SEC31A, SEC61A1, SEC63, SELENOO, SEMA4C, SEMA5A, SEPTIN10, SEPTIN11, SEPTIN7, SEPTIN9, SERBP1, SERPINA7, SERPINB1, SERPINB12, SERPINB3, SERPINB6, SERPINB7, SERPINB8, SERPINE2, SERPINH1, SERPINI1, SF1, SF3A1, SF3B1, SF3B2, SFN, SFPQ, SFXN1, SFXN3, SGCE, SH3BP4, SH3BP5L, SH3D19, SH3GL1, SH3KBP1, SH3PXD2A, SH3PXD2B, SHB, SHC1, SHROOM2, SHROOM4, SHTN1, SIGLEC1, SIN3B, SIPA1, SIPA1L1, SIPA1L2, SKA3, SKIC2, SKIC3, SKIDA1, SKP1, SLAIN2, SLC12A2, SLC12A4, SLC16A1, SLC16A3, SLC19A1, SLC1A4, SLC1A5, SLC20A1, SLC20A2, SLC22A5, SLC23A2, SLC25A1, SLC25A10, SLC25A11, SLC25A13, SLC25A3, SLC25A40, SLC25A5, SLC26A2, SLC26A6, SLC29A1, SLC2A1, SLC30A1, SLC30A4, SLC30A6, SLC33A1, SLC35A2, SLC35B2, SLC38A1, SLC38A2, SLC39A10, SLC39A14, SLC39A6, SLC3A2, SLC43A3, SLC44A1, SLC4A2, SLC4A7, SLC5A3, SLC5A6, SLC6A15, SLC6A6, SLC6A8, SLC7A1, SLC7A11, SLC7A2, SLC7A5, SLC7A6, SLC9A1, SLK, SMAP1, SMAP2, SMARCA5, SMC2, SMC4, SMCR8, SMG9, SMPD4, SMURF1, SNAP23, SNAP29, SNCA, SND1, SNRPA1, SNRPD2, SNRPD3, SNRPE, SNTB1, SNTB2, SNU13, SNX1, SNX11, SNX17, SNX2, SNX27, SNX29, SNX3, SNX4, SNX5, SNX6, SNX8, SNX9, SOAT1, SOCS6, SON, SORBS2, SOWAHC, SOX9, SPAG9, SPART, SPCS1, SPECC1, SPRED1, SPRED2, SPRR1B, SPRY1, SPRY2, SPRY4, SPTAN1, SPTB, SPTBN1, SPTLC1, SQSTM1, SRC, SREK1, SREK1IP1, SRGAP2, SRM, SRP14, SRP54, SRP68, SRPRA, SRPRB, SRRM2, SRRM5, SRSF11, SRSF3, SSB, SSH1, SSH3, SSR4, SSRP1, STAM, STAM2, STAMBP, STAT1, STAT2, STAT3, STAT6, STAU1, STBD1, STEAP1, STEAP3, STEEP1, STIM1, STIM2, STIP1, STK10, STK24, STK38, STMN1, STMN2, STOM, STRA6, STRAP, STRN, STRN3, STRN4, STT3A, STT3B, STUB1, STX12, STX3, STX4, STX5, STX6, STX7, STX8, STXBP1, STXBP2, STXBP3, STXBP5, STXBP6, SUCLA2, SUGP2, SUGT1, SUMO1, SUN1, SURF4, SUSD6, SVIL, SVIP, SWAP70, SYAP1, SYNCRIP, SYNE2, SYNJ1, SYNJ2, SYNM, SYNRG, SYT11, SYTL4, TAB2, TACC1, TACC2, TAF7, TAGLN2, TANC1, TANC2, TAOK3, TARS1, TBC1D10A, TBC1D10B, TBC1D14, TBC1D15, TBC1D22B, TBC1D24, TBC1D2B, TBC1D5, TBC1D8, TBCB, TBCE, TBCEL, TBK1, TBL1XR1, TBL2, TCERG1, TCOF1, TCP1, TDRD3, TDRD7, TECR, TENM3, TES, TEX2, TEX264, TFRC, TGFBR1, TGFBR2, TGM1, TGM3, TGM5, THBS1, THRAP3, THUMPD3, TIAM1, TIGAR, TIMM50, TIPRL, TJP1, TJP2, TKT, TLN1, TMC6, TMEM209, TMEM237, TMEM33, TMEM51, TMEM59, TMEM87A, TMEM94, TMF1, TMOD3, TMPO, TMSB10, TMSB4X, TMX1, TMX4, TNFRSF10B, TNFRSF19, TNFRSF1A, TNFSF13B, TNIK, TNIP1, TNRC6B, TNS3, TOLLIP, TOM1, TOR1AIP1, TOR1AIP2, TOX4, TP53BP1, TP53BP2, TPD52, TPD52L2, TPI1, TPM1, TPM3, TPM4, TPP2, TPR, TPX2, TRANK1, TRAP1, TRAPPC8, TRAPPC9, TRIM25, TRIM28, TRIM9, TRIO, TRIP11, TRIP12, TRIP4, TRIP6, TRIR, TRPM4, TRPM7, TRPV2, TRPV4, TSC1, TSC22D1, TSC22D4, TSG101, TSLIG3A, TTC1, TTC7B, TTF2, TTN, TUBA1B, TUBA1C, TUBA4A, TUBA8, TUBB, TUBB1, TUBB3, TUBB6, TUBB8, TUFM, TULP3, TWF1, TWF2, TXLNG, TXN, TXNDC5, TXNDC9, TXNL1, TXNRD1, TYMS, U2SURP, UACA, UBA1, UBAP1, UBAP2, UBAP2L, UBASH3B, UBE2J1, UBE2L3, UBE2M, UBE2O, UBE3C, UBFD1, UBIAD1, UBL3, UBP1, UBR4, UBXN1, UBXN4, UBXN6, UGCG, UGDH, UGP2, UNC45A, UPF1, UPP1, UQCRC1, UQCRC2, USO1, USP10, USP14, USP15, USP24, USP31, USP32, USP47, USP5, USP6NL, USP7, USP8, UTRN, VAMP3, VAMP4, VAMP5, VAMP7, VANGL1, VANGL2, VAPA, VAPB, VARS1, VASP, VAT1, VCL, VCPIP1, VDAC1, VDAC2, VDAC3, VIM, VIPAS39, VMA12, VPS13A, VPS13C, VPS25, VPS33A, VPS33B, VPS45, VPS4B, VPS51, VRK2, VTI1A, VTI1B, WARS1, WASF2, WASL, WDFY1, WDR1, WDR20, WDR36, WDR44, WDR45, WDR91, WIPF1, WIPI1, WIPI2, WLS, WNK1, WWOX, WWP2, XIAP, XPO1, XPR1, XRCC5, XRCC6, XRN1, YAP1, YARS1, YES1, YIPF5, YKT6, YLPM1, YTHDF1, YTHDF2, YTHDF3, YWHAB, YWHAE, YWHAH, YWHAQ, YWHAZ, ZBTB33, ZC2HC1A, ZC3H15, ZC3H7A, ZC3HAV1, ZC3HAV1L, ZCCHC17, ZDHHC13, ZDHHC14, ZDHHC20, ZDHHC5, ZDHHC8, ZFAND5, ZFPL1, ZFR, ZFYVE16, ZFYVE9, ZMYND8, ZNF236, ZNF281, ZNF318, ZNF646, ZNF655, ZYX

Column: mbc-35-ar31-s003.xls-S3_SAINT_Results-Unnamed_1
Genes (1672): AAK1, ABCB6, ABCC1, ABCC5, ABCF1, ABCF2, ABI1, ABI2, ABL2, ACACA, ACACB, ACADVL, ACAP2, ACBD3, ACLY, ACOT7, ACOT9, ACP1, ACSL3, ACSL4, ACTA1, ACTB, ACTG1, ACTN1, ACTN4, ACTR2, ACTR3, ACVR1, ACVR2A, ADAM17, ADAM9, ADCY3, ADCY9, ADD1, ADD3, ADGRB1, ADGRG1, ADGRG6, ADGRL2, ADIPOR1, ADRM1, ADSL, AFAP1L1, AFAP1L2, AFDN, AGAP1, AGAP3, AGFG1, AHCTF1, AHCY, AHCYL1, AHNAK, AHNAK2, AHSA1, AIMP2, AK1, AKAP10, AKAP12, AKR1A1, ALCAM, ALDH18A1, ALDH1A3, ALDH1B1, ALDH3A2, ALDOA, ALG13, ALG5, ALMS1, AMOTL1, ANK2, ANK3, ANKRD26, ANKRD36C, ANKRD50, ANKS1A, ANLN, ANO6, ANO8, ANXA1, ANXA2, ANXA5, AP1B1, AP1M1, AP2A1, AP2B1, AP3B1, AP3D1, AP3M1, AP3S1, APBB1, APBB2, APEX1, APOBEC3C, APPL1, APPL2, APRT, ARCN1, ARF1, ARF4, ARFGAP1, ARFGAP2, ARFGAP3, ARFGEF1, ARFGEF2, ARFIP1, ARG1, ARGLU1, ARHGAP1, ARHGAP12, ARHGAP18, ARHGAP21, ARHGAP31, ARHGAP32, ARHGAP35, ARHGAP42, ARHGAP45, ARHGAP5, ARHGDIA, ARHGEF1, ARHGEF10, ARHGEF11, ARHGEF12, ARHGEF2, ARHGEF40, ARL13B, ARL3, ARL6IP4, ARPIN, ARRDC3, ASAP1, ASCC3, ASPSCR1, ATG3, ATIC, ATL3, ATN1, ATOX1, ATP10B, ATP13A3, ATP1A1, ATP1B3, ATP2A2, ATP2B1, ATP2B3, ATP2B4, ATP5F1A, ATP5F1B, ATP5F1C, ATP5MF-PTCD1, ATP5PD, ATP6V1A, ATP6V1B2, ATP6V1C1, ATP6V1H, ATP7A, ATRX, AUP1, AVL9, B2M, BAG3, BAIAP2, BAIAP2L1, BAMBI, BCL2L2, BCLAF1, BIN1, BLTP1, BLVRA, BMPR1A, BMPR2, BPNT1, BRAP, BRCC3, BRI3, BROX, BSG, BTN3A2, BUB3, C1QBP, C2CD2L, C2CD5, CABLES1, CACHD1, CACYBP, CAD, CADM1, CADM4, CALD1, CALML5, CALR, CALU, CAND1, CANT1, CANX, CAP1, CAPN1, CAPZA1, CAPZA2, CAPZB, CARMIL1, CASK, CASKIN2, CASP14, CAT, CAV1, CAVIN1, CAVIN3, CBARP, CBL, CBX3, CC2D1B, CCAR2, CCDC124, CCDC22, CCDC28A, CCDC43, CCDC47, CCDC50, CCDC85C, CCDC88A, CCM2, CCSER2, CCT2, CCT3, CCT4, CCT5, CCT6A, CCT7, CCT8, CD22, CD276, CD2AP, CD44, CD99, CDC37, CDC42BPA, CDC42BPB, CDC42EP1, CDC42EP2, CDC42EP3, CDC42EP4, CDCA3, CDH2, CDK14, CDK16, CDK17, CDK5, CDKAL1, CDSN, CDV3, CEMIP2, CEP170, CEP55, CFL1, CHCHD3, CHML, CHMP2B, CHMP4B, CHMP5, CHMP6, CHMP7, CHORDC1, CHRM3, CIAPIN1, CIP2A, CISD2, CIT, CKAP4, CKAP5, CKB, CLCC1, CLCN7, CLIC1, CLIC4, CLINT1, CLTC, CNIH4, CNN2, CNN3, CNNM3, CNNM4, CNOT12, CNP, COBLL1, COG1, COMMD8, COMT, COPA, COPB1, COPG1, COPG2, COPZ1, CORO1B, CORO1C, COTL1, COX17, COXFA4, CPNE3, CPNE8, CPSF3, CPT1A, CRACR2A, CRIP2, CRK, CRKL, CRYBG3, CSDE1, CSE1L, CSK, CSNK1G2, CSNK1G3, CSPG4, CSRP1, CSRP2, CSTA, CSTB, CTDSP1, CTDSP2, CTNNA1, CTNNA2, CTNND1, CTSB, CTTN, CXADR, CYB5A, CYB5B, CYFIP1, CYFIP2, CYTH2, DAAM1, DAAM2, DAB2, DAB2IP, DAG1, DARS1, DBN1, DBNL, DCBLD2, DCD, DCTN1, DCUN1D3, DDR1, DDR2, DDX17, DDX19A, DDX21, DDX39A, DDX5, DDX6, DENND2B, DENND4C, DENND5B, DEPDC1B, DERL1, DHCR7, DHRS7, DHX15, DHX29, DHX36, DHX9, DIAPH3, DIP2B, DLD, DLG5, DLGAP4, DMD, DMXL1, DNAJB1, DNAJC10, DNAJC13, DNM2, DOCK1, DOCK10, DOCK11, DOCK7, DOCK9, DPYSL2, DPYSL3, DRC3, DRG1, DRG2, DSC1, DSC3, DSG1, DSG2, DSP, DST, DSTN, DTNA, DTX2, DUT, DVL2, DVL3, DYNC1H1, DYNC1LI1, DYNLL1, EBAG9, EDC4, EDF1, EEF1A1, EEF1B2, EEF1D, EEF1G, EEF2, EFHD2, EFNB1, EFNB2, EFR3A, EFR3B, EHBP1, EHBP1L1, EHD1, EHD3, EHD4, EIF2A, EIF2S3, EIF3A, EIF3B, EIF3C, EIF3D, EIF3F, EIF3L, EIF4A1, EIF4B, EIF4E, EIF4EBP1, EIF4G1, EIF4G2, EIF4G3, EIF4H, EIF5, EIF5A, EIF5B, EIF6, ELAVL1, ELMOD3, ELOC, EMD, ENO1, ENSA, EPB41, EPB41L1, EPB41L2, EPB41L3, EPB41L5, EPDR1, EPHA2, EPHA3, EPHB2, EPHB4, EPHX1, EPN1, EPPK1, EPRS1, EPS15, EPS15L1, ERBB2, ERBB3, ERBIN, ERC1, ERC2, ERH, ERP44, ESD, ESF1, ESYT1, ESYT2, ETF1, ETFA, EVI2B, EXOC3, EXOC4, EZR, F11R, F2R, FABP5, FADS1, FAM114A2, FAM120A, FAM135A, FAM171B, FAM91A1, FARP1, FARP2, FARSA, FARSB, FASN, FAU, FBL, FCHO2, FEN1, FERMT2, FERMT3, FGD6, FH, FHOD1, FIBP, FKBP3, FKRP, FLII, FLNA, FLNB, FLNC, FLOT1, FLRT2, FLRT3, FLVCR1, FMN1, FMNL2, FMNL3, FN1, FN3KRP, FNBP1, FNDC3A, FOLH1, FRMD4A, FRMD6, FRS2, FSCN1, FTSJ3, FUS, FXR1, FYN, FZD6, G3BP1, G6PD, GAB1, GAB2, GAK, GANAB, GAPDH, GAPVD1, GART, GAS7, GCN1, GDI2, GEN1, GGA3, GGCT, GGH, GIGYF2, GJB1, GJC1, GLRX3, GLS, GMPS, GNA11, GNA13, GNAI2, GNAI3, GNAQ, GNAS, GNB1, GNB2, GNG12, GNG2, GNL3, GOLGA2, GOLGA3, GOLGA4, GOLGA5, GOLGB1, GOPC, GORASP2, GOSR2, GOT1, GPD2, GPR176, GPRIN1, GPRIN3, GPSM2, GPX1, GPX8, GRB2, GSDMA, GSDME, GSPT2, GSR, GSTM3, GSTP1, GTPBP2, GULP1, GYPC, H1-2, H1-5, H2AC20, H2AX, H2AZ2, H2BC15, H2BC21, H3-3B, H3-7, HACD3, HADHA, HADHB, HAL, HBB, HBS1L, HCFC1, HDLBP, HELZ, HGS, HLA-A, HLA-C, HLA-G, HM13, HMBS, HMGA1, HMGB1, HNRNPA0, HNRNPA1, HNRNPA2B1, HNRNPA3, HNRNPD, HNRNPDL, HNRNPH1, HNRNPH2, HNRNPK, HNRNPL, HNRNPM, HNRNPU, HRH1, HSD17B10, HSD17B11, HSD17B12, HSP90AA1, HSP90AB1, HSP90B1, HSPA1B, HSPA4, HSPA5, HSPA6, HSPA8, HSPA9, HSPB1, HSPD1, HSPH1, HYCC1, HYOU1, IARS1, IARS2, ICAM1, IDH1, IFI16, IFIT5, IGBP1, IGF1R, IGF2BP1, IGF2BP2, IGF2BP3, IGF2R, IGSF11, IGSF3, IL1RAP, IL6ST, ILK, INF2, INPP4B, INPP5F, IPO7, IQGAP1, IRS2, ISOC2, IST1, ITGA2, ITGA3, ITGA4, ITGAV, ITGB1, ITGB3, ITGB5, ITM2C, ITPRIPL2, JAK1, JAM3, JPH1, JPT1, JPT2, JUP, KANK2, KCNN4, KCNQ5, KEAP1, KHSRP, KIAA0319L, KIAA1549, KIDINS220, KIF13B, KIF14, KIF16B, KIF20B, KIF26B, KIF4A, KIF5B, KIRREL1, KLC1, KLC2, KNTC1, KPLCE, KPNA2, KPNA5, KPNB1, KPRP, KRT19, KRT6B, KTN1, LAMTOR1, LANCL1, LANCL2, LAP3, LARP1, LASP1, LATS1, LATS2, LDHA, LDLRAP1, LEMD3, LGALS1, LGALS3, LGR4, LIMA1, LIMD1, LIN7C, LLGL1, LMAN1, LMNA, LMNB1, LMO7, LMTK2, LNPEP, LPCAT2, LPP, LPXN, LRCH1, LRCH3, LRMDA, LRP12, LRP6, LRP8, LRPPRC, LRRC57, LRRC59, LRRC7, LRRFIP1, LRTM3, LSG1, LSM12, LTBR, LUC7L2, LUC7L3, LYN, LYPLA2, LYST, LYZ, LZIC, LZTS1, LZTS2, MACF1, MACO1, MADD, MAGED1, MAGED2, MAP1B, MAP2K1, MAP2K2, MAP4, MAP4K3, MAP4K4, MAP4K5, MAPKAP1, MAPRE1, MAPRE2, MARCKS, MARCKSL1, MARK2, MARK3, MAT2A, MATR3, MCAM, MCCC1, MCCC2, MCM7, MDFIC, MDH2, MEAK7, MED20, MEPCE, MICAL3, MICALL1, MICALL2, MIF, MINK1, MLANA, MMGT1, MMP1, MPP1, MPRIP, MPZL1, MRE11, MRPS11, MRPS5, MRTFB, MSN, MT2A, MTCH1, MTDH, MTHFD1, MTMR1, MTMR10, MTMR12, MTMR2, MTMR6, MTOR, MTPN, MVB12A, MYH10, MYH14, MYH7, MYH9, MYL6, MYO18A, MYO1B, MYO1C, MYO1D, MYO1E, MYO5A, MYO6, MYO9A, MYO9B, MYOF, N4BP1, NAA10, NAA50, NACA, NAMPT, NAP1L1, NAP1L4, NARS1, NAV1, NAV3, NBEA, NCCRP1, NCK1, NCK2, NCKAP1, NCKAP5L, NCOA6, NCOA7, NDFIP1, NDFIP2, NDRG1, NDUFA10, NDUFA9, NDUFAF2, NDUFV1, NECTIN1, NECTIN2, NECTIN3, NEDD4, NEDD4L, NEFL, NEK7, NEK9, NEO1, NES, NF1, NF2, NGFR, NHERF1, NHERF2, NHSL1, NHSL3, NIBAN1, NIBAN2, NLGN1, NME1-NME2, NONO, NOP58, NOTCH1, NOTCH2, NOTCH3, NPDC1, NPLOC4, NPM1, NPM3, NPTN, NQO1, NRAS, NRP2, NSF, NUCLEOLIN, NUDC, NUDT2, NUDT5, NUMA1, NUMB, NUMBL, NUP133, NUP153, NUP155, NUP98, NXF1, OCLN, OCRL, OLA1, OSBPL10, OSBPL11, OSBPL3, OSBPL8, OSBPL9, OSMR, OSTC, OSTF1, OTUB1, OTUD7B, OXSR1, P2RX7, P4HB, PABPC1, PABPC4, PACS1, PACSIN2, PACSIN3, PAG1, PAICS, PAK2, PAK4, PALM2AKAP2, PALS1, PAM, PANX1, PARD3, PARD3B, PARD6G, PARK7, PARP1, PARVA, PBK, PC, PCBP1, PCBP2, PCCA, PCCB, PCDH1, PCDH7, PCDHB8, PCDHGC3, PCMT1, PCNA, PCNX1, PCNX3, PDAP1, PDCD5, PDCD6IP, PDE4DIP, PDE8A, PDHB, PDIA3, PDIA6, PDLIM5, PDLIM7, PDXDC1, PDZD8, PEA15, PEAK1, PEPD, PES1, PFKL, PFN1, PFN2, PGAM2, PGAM5, PGD, PGK1, PGRMC1, PGRMC2, PHACTR4, PHB1, PHB2, PHF5A, PHLDA1, PHLDB1, PHLDB2, PI4KA, PICALM, PIEZO1, PIEZO2, PIK3C3, PIKFYVE, PIP, PIP4K2C, PIP5K1A, PIP5K1C, PIR, PITPNA, PKM, PKN2, PKP1, PKP4, PLCB1, PLCB4, PLCL1, PLD1, PLEC, PLEKHA4, PLEKHA5, PLEKHO2, PLIN3, PLOD1, PLP1, PLPBP, PLPP1, PLPP3, PLS3, PLSCR3, PLXNA1, PLXNB2, PLXNB3, PLXNC1, PLXND1, PNN, POF1B, POLR2M, POPDC1, PPFIA1, PPFIBP1, PPFIBP2, PPIA, PPIB, PPIG, PPP1CA, PPP1CB, PPP1CC, PPP1R16A, PPP1R18, PPP1R37, PPP2CB, PPP2R2A, PPP2R5D, PPP6R2, PRDX1, PRDX2, PRDX3, PRDX4, PRDX5, PRDX6, PREB, PRICKLE2, PRKAA1, PRKACA, PRKACB, PRKCD, PRKCI, PRKD1, PRKDC, PRMT1, PRMT7, PRPF8, PRPS2, PRPSAP2, PRSS3, PRUNE1, PSD3, PSMC1, PSMC2, PSMC3, PSMC4, PSMC5, PSMC6, PSMD11, PSMD14, PSMD2, PSMD3, PSMD9, PSME1, PTAR1, PTBP1, PTCH1, PTGES3, PTK2, PTMA, PTPN1, PTPN11, PTPN12, PTPN13, PTPN14, PTPN23, PTPN3, PTPRA, PTPRF, PTPRG, PTPRJ, PTPRK, PTPRM, PTPRS, PTRH2, PURA, PXN, PYGB, PYGL, RAB11A, RAB11FIP1, RAB11FIP2, RAB11FIP5, RAB13, RAB14, RAB1A, RAB21, RAB23, RAB27A, RAB2A, RAB32, RAB33A, RAB34, RAB38, RAB3GAP1, RAB3GAP2, RAB5C, RAB6A, RAB7A, RAB8B, RAB9A, RABGAP1, RABL3, RABL6, RAC1, RACGAP1, RACK1, RAD23B, RAF1, RAI14, RALA, RALB, RALBP1, RALGAPA1, RALGAPB, RALGPS2, RAN, RANBP1, RANBP2, RANBP3, RANGAP1, RAP1B, RAPGEF2, RAPH1, RARS1, RASA2, RASA3, RASAL2, RASSF8, RBM39, RCC2, RCN1, RDX, RELL1, REPS1, RFTN1, RFTN2, RHBDF1, RHOBTB3, RHOC, RHOJ, RHPN2, RIC8A, RICTOR, RIPK1, RNF128, RNF130, RNF149, RNF19A, RNH1, ROBO1, ROCK1, ROCK2, RP2, RP9, RPL10, RPL11, RPL12, RPL13, RPL13A, RPL14, RPL15, RPL17, RPL18, RPL18A, RPL19, RPL21, RPL22, RPL23, RPL23A, RPL24, RPL26, RPL27A, RPL28, RPL3, RPL30, RPL31, RPL32, RPL34, RPL35, RPL35A, RPL36AL, RPL38, RPL4, RPL6, RPL7, RPL7A, RPL8, RPLP0, RPLP1, RPLP2, RPN1, RPS11, RPS12, RPS14, RPS15A, RPS16, RPS2, RPS20, RPS21, RPS23, RPS24, RPS25, RPS26, RPS27, RPS27A, RPS27L, RPS28, RPS3, RPS3A, RPS4X, RPS5, RPS6, RPS6KA1, RPS6KA3, RPS6KC1, RPS7, RPS8, RPS9, RPSA, RRAS2, RRBP1, RTCB, RTKN, RTN4, RUFY1, RUVBL1, S100A10, S100A11, S100A16, S100A6, S100A7, S100A8, S100A9, SAR1A, SASH1, SBF1, SBF2, SCAMP1, SCAMP3, SCARB1, SCARF2, SCFD1, SCRIB, SCYL1, SCYL2, SDC2, SDCBP, SEC16A, SEC22B, SEC23IP, SEC24A, SEC24B, SEC31A, SEC61A1, SEC63, SEMA4C, SEMA5A, SEPTIN10, SEPTIN11, SEPTIN7, SEPTIN9, SERBP1, SERPINB1, SERPINB12, SERPINB2, SERPINB3, SERPINB6, SERPINB8, SERPINE2, SERPINH1, SERPINI1, SF1, SF3B1, SFN, SFPQ, SFXN1, SFXN3, SGCE, SH3BP4, SH3GL1, SH3KBP1, SH3PXD2B, SHB, SHC1, SHROOM2, SHROOM4, SHTN1, SIGLEC1, SIPA1L1, SIRPA, SKIC3, SKIDA1, SKP1, SLC12A2, SLC12A4, SLC16A1, SLC16A3, SLC19A1, SLC1A4, SLC1A5, SLC20A1, SLC20A2, SLC22A5, SLC23A2, SLC25A1, SLC25A10, SLC25A11, SLC25A13, SLC25A3, SLC25A40, SLC25A5, SLC25A6, SLC26A2, SLC26A6, SLC29A1, SLC2A1, SLC30A1, SLC30A4, SLC30A6, SLC33A1, SLC35A2, SLC35B2, SLC38A1, SLC38A2, SLC39A10, SLC39A14, SLC39A6, SLC3A2, SLC43A3, SLC44A1, SLC4A2, SLC4A7, SLC5A3, SLC5A6, SLC6A15, SLC6A6, SLC6A8, SLC7A1, SLC7A11, SLC7A2, SLC7A5, SLC7A6, SLC9A1, SLK, SMAP1, SMAP2, SMC4, SMG9, SMPD4, SNAP23, SNAP29, SNCA, SND1, SNRPD2, SNTB1, SNTB2, SNX1, SNX11, SNX17, SNX2, SNX27, SNX29, SNX3, SNX4, SNX5, SNX6, SNX8, SNX9, SOAT1, SOCS6, SOWAHC, SPAG9, SPART, SPCS1, SPECC1, SPRED1, SPRED2, SPRR1B, SPRY1, SPRY2, SPRY4, SPTAN1, SPTB, SPTBN1, SPTLC1, SQSTM1, SRC, SREK1, SREK1IP1, SRGAP2, SRM, SRP14, SRP68, SRPRA, SRPRB, SRRM2, SRSF11, SSR4, SSRP1, STAM, STAM2, STAMBP, STAT3, STBD1, STEAP1, STEAP3, STIM1, STIM2, STIP1, STK10, STK24, STK38, STMN1, STMN2, STOM, STRA6, STRAP, STT3A, STT3B, STUB1, STX12, STX3, STX4, STX5, STX7, STX8, STXBP1, STXBP2, STXBP3, STXBP5, STXBP6, SUGT1, SUMO1, SUMO2, SUN1, SURF4, SVIP, SWAP70, SYAP1, SYNCRIP, SYNE2, SYNJ1, SYNJ2, SYT11, SYTL4, TACC1, TACC2, TAF7, TAGLN2, TANC1, TANC2, TAOK3, TARDBP, TARS1, TBC1D10A, TBC1D10B, TBC1D14, TBC1D15, TBC1D24, TBC1D2B, TBC1D5, TBC1D8, TBCB, TBCE, TBCEL, TBL1XR1, TBL2, TCP1, TECR, TENM3, TES, TEX264, TFRC, TGFBR1, TGFBR2, TGM1, THBS1, TIAM1, TIGAR, TIMM50, TIPRL, TJP1, TKT, TLN1, TMC6, TMEM209, TMEM237, TMEM33, TMEM51, TMEM59, TMEM87A, TMEM94, TMPO, TMSB4X, TMX1, TMX4, TNFRSF10B, TNFRSF19, TNFRSF1A, TNFSF13B, TNIK, TNS3, TOLLIP, TOM1, TOR1AIP1, TOR1AIP2, TP53BP2, TPD52L2, TPI1, TPM1, TPM3, TPR, TRAP1, TRAPPC8, TRAPPC9, TRIM25, TRIM9, TRIO, TRIP11, TRIP12, TRIP6, TRPM4, TRPM7, TRPV2, TRPV4, TSC1, TTC1, TTC7B, TTF2, TTN, TUBA1A, TUBA1B, TUBA1C, TUBB, TUBB2A, TUBB4B, TUBG2, TUFM, TULP3, TWF1, TWF2, TXLNG, TXN, TXNDC5, TXNDC9, TXNRD1, TYMS, U2AF1L4, UACA, UBA1, UBAP2, UBE2J1, UBE2L3, UBE2M, UBE3C, UBIAD1, UBL3, UBXN4, UBXN6, UGCG, UGDH, UGP2, UNC45A, UPP1, UQCRC1, UQCRC2, USO1, USP10, USP14, USP15, USP31, USP32, USP5, USP6NL, USP7, USP8, UTRN, VAMP2, VAMP3, VAMP4, VAMP5, VAMP7, VANGL1, VANGL2, VAPA, VAPB, VARS1, VASP, VAT1, VCL, VCPIP1, VDAC1, VDAC2, VDAC3, VIM, VIPAS39, VMA12, VPS13A, VPS13C, VPS4B, VPS51, VRK2, VTI1B, WARS1, WASF2, WASHC2A, WASL, WDFY1, WDR1, WDR20, WDR44, WDR91, WIPF1, WIPI1, WIPI2, WLS, WWOX, WWP2, XIAP, XPO1, XPR1, XRCC5, XRCC6, XRN1, YES1, YIPF5, YKT6, YTHDF1, YTHDF2, YTHDF3, YWHAB, YWHAE, YWHAH, YWHAQ, YWHAZ, ZC3H15, ZC3HAV1, ZC3HAV1L, ZCCHC17, ZDHHC13, ZDHHC14, ZDHHC20, ZDHHC5, ZDHHC8, ZFPL1, ZFYVE16, ZFYVE9, ZNF646, ZNF655, ZYX
